Paper: PMC4777549
Gene lists read by software from the paper's tables and supplementary files (Rummagene). Names were converted to human gene symbols, whatever the organism studied; row order is not kept.

Column: pgen.1005902.s014.xlsx-S1a_Hsmar1-gene_id
Caption: Hsmar1 and Hsmar2 in the human genome using the hg19 RepeatMasker annotation (S11 Fig, **S1 Table**)  Inventories of putative silencers contained in Hsmar1 and Hsmar2.(XLSX)  Click here for additional data file
Genes (54): PDZRN3, PKIB, NEDD9, ABL1, NRG1, TTLL11, SGCZ, PTPRM, GALNT17, PUS7L, AURKA, KALRN, TECRL, NCOR1, DOP1A, PRKRIP1, DYNC1I1, C12orf56, PHKA1, REV3L, BMPR1B, CACNB2, MACROD2, SLC22A24, ADGRV1, FIP1L1, CERT1, ZNF438, CNTN5, WFDC8, LEPR, SULF1, FMNL2, CACNA1C, PCCA, COL21A1, ZFAT, SCN10A, TNFSF8, CEP83, NSD1, CDKAL1, TASP1, SBF2, SETMAR, EMCN, CATSPERB, PTPRG, IFT122, CCDC91, ZNF273, LRRN2, ATXN7L1, DTNBP1

Column: pgen.1005902.s014.xlsx-S1b_Hsmar2-gene_id
Genes (145): SLC44A5, STPG2, ZNF525, KIAA0232, ARHGAP6, CFAP20DC, TENM1, GGH, AFG2A, PARP12, SGCZ, MAP4, CD44, SLC16A10, PTPRO, NEGR1, RMDN2, ILRUN, GNAQ, NREP, MAGI1, LDLRAD3, ERBB4, FRY, ADAMTS3, RASSF3, NALF1, PTPN12, MSH2, SLC4A10, SPEF2, MSR1, SLC9C1, KALRN, GPC6, MORC1, YTHDC2, ZDHHC17, MYO5B, SPARCL1, PRKD1, SLC13A3, DNAH6, CDC42BPA, RPA1, PTPRR, CSMD2, NCALD, CCDC117, MON2, FGF13, ACYP2, BMPR2, ZNF804B, HCN1, MNAT1, AKAP10, NKAIN3, ITGA11, SLC39A9, ANOS1, CDKL3, VPS8, SYT1, PSMG2, NEO1, SPOCK3, KATNAL2, VPS13C, RAD50, ZNF813, MICU1, RNF17, IL1RAPL1, SLC22A16, ADGRB3, FGD4, COMMD10, CPQ, GALNTL6, LRIG1, PIWIL4, ARB2A, AKT3, SNTG1, DPP6, CLVS1, PEAK1, MTRF1L, ELP4, TMEM108, WDR17, XKR9, TRA, CHCHD6, TMPRSS11D, GPBP1, FIP1L1, DIMT1, BCAS3, MALRD1, HIBCH, DPP10, TEX11, PAPSS1, KCNAB1, RIMS1, SUPT3H, ATRNL1, ABCA10, RASAL2, TET1, RUFY3, DDX52, DHRS3, C1orf21, CNTN1, IRAK4, SOX5, DOK6, THSD7B, BICC1, EXOC6B, API5, COPG2, CTNNA3, PKIG, TBC1D1, GRID2, COLEC11, LHFPL3, LUZP2, FAM234B, SLIT3, KDM6A, LGSN, EFCAB10, NKAIN2, BLTP1, ZNF365, PLEKHA5, EXOC4, FHL5, DPY19L4, MAP3K13
